Paper: PMC3615072
Source: Rummagene, which extracts columns of genes from supplementary tables. Genes are given as human symbols even where the study used another organism, and not in the table's order.

Column: pone.0060111.s004.docx-0-Human_cell_lines
Caption: **Table S4**  Primers used for qPCR analysis in the human cell lines and mice experiments.(DOCX)  Click here for additional data file
Genes (8): BMAL1, CLOCK, CRY1, DBP, NPAS2, NR1D1, PER1, RORA
